Paper: PMC13694392 (part 4 of 8)
Source: Rummagene, which extracts columns of genes from supplementary tables. Genes are given as human symbols even where the study used another organism, and not in the table's order.

Column: 401_2026_3110_MOESM2_ESM.xlsx-S24-AD-A152T_vs_PSP-A152T
Genes (2060): WSB2, HPS5, HEATR5B, TPCN1, PPP3CA, HEPN1, ARMCX3, DAB1, DSE, AK9, H2AZ1, VDAC3, TPI1, THOC7, GSTA4, VGF, PTPN12, NTNG2, SEC22A, KIF3C, THRB, RANBP3, SRP14, CDC42SE1, IPO11, STXBP5L, GNB5, MOB4, NCOA3, IBTK, EPS8, PPP4R3A, PSMB3, COPB2, SERPINB6, ZNF236, PRDX1, TBC1D2, RRAGA, FAU, ENOPH1, PPIB, SLC6A15, ULK2, GABRA1, XRRA1, APLP2, LAMTOR1, RPL6, TRIM59, ANKHD1, PIEZO2, CHRAC1, SLC66A2, SAR1A, EPRS1, GBE1, WWC2, ZCRB1, AMPD3, FAM76B, BTF3, PFDN2, CTBS, STAG1, ANKRD18A, UFL1, KHDRBS2, GNAO1, THY1, NDUFB2, PAK4, RYR2, TMEM209, INF2, NELL2, MMP24OS, EXOC2, HSPA5, GLB1, MEAF6, UNC5B, NDUFA12, LONRF2, VWA8, CCDC136, NAF1, NUP107, OPCML, SSBP1, ATOX1, RTN4, SLC2A13, KCNQ5, STMN2, ZDHHC11B, CD22, TOMM6, H3-3A, CEMIP2, TMOD2, URB1, DYNLL1, PSMD8, MALSU1, DYNLT3, NARS2, NDUFB11, FYCO1, PIK3C2A, PGRMC2, AZI2, FERMT2, IRAK1BP1, LRP4, GABBR2, NIPAL3, EI24, CHRM5, UPF2, GHITM, ASPSCR1, SLBP, SKIL, OAZ1, MCAM, TADA2A, OSBP2, LRRC28, KBTBD11, DLL1, FRMD4A, UBR5, ANKMY1, UBE2B, TMEM140, TRAPPC8, TMX4, UBC, YWHAB, ANKRD28, ASTN2, TTBK1, CRIPT, NCDN, AZGP1, APIP, NDUFA8, ZNF365, NDUFV3, SNX4, COX6C, GJA1, ZBTB4, TP53BP2, IDI1, BAZ1A, UHRF2, MCRIP1, ZNF318, ASAP2, ZNF521, ATXN7L3B, CCDC66, ATP5F1E, PGP, ANKRD13C, RHBDD1, YWHAH, ARL3, GGCX, ZNF33A, RAB3C, CHD1, MIF, GTF2H1, TTC13, HIVEP3, BCAP31, PPP1R3F, CREG2, BRAP, UBR3, GRIN2B, TTL, PER3, NFIC, DAZAP2, COPS8, KCNMB4, GAPDH, NBEA, SUN1, NONO, RPA1, CHDH, SPCS3, GLDN, AKIRIN1, TUBA4A, EDIL3, SYNE3, TUBGCP5, CHGB, NECTIN1, CHMP2B, UQCRC2, GDI1, GPD2, ARF4, ADGRB2, BEND6, AFG2A, MARCKSL1, RFXAP, MAP2, PSMA7, SSNA1, PI4K2B, FTL, FMNL3, ZNF544, DSTN, NELFCD, SH3GL2, PIGM, TBC1D17, MYADM, TBPL1, APOE, NLGN1, NRG3, EIF2AK4, RAB6B, ZMAT1, TRMT112, DNAJC18, C14orf132, MDH1, TRAK1, AREL1, SELENOH, TMEM126B, NUDT21, LGALS3BP, CYP7B1, RPS23, CAPN3, URM1, PDE9A, RACK1, ZMAT2, UBTF, KIRREL3, PLCG1, MAP7D1, SMC4, CENATAC, TM2D1, ZSWIM7, SV2B, AGGF1, RPS5, ATRNL1, SNRPD2, PAK3, HSP90AA1, MTX2, ADAP1, MFSD12, DGKB, CAMKK2, SLC25A4, RPS16, LDB3, COL9A2, SUCLG2, KCTD6, CISD2, KIF1A, FMN1, CLIP1, BARD1, BTBD7, XYLT1, CAB39L, TMX1, RAN, ORC2, FTH1, GABARAP, RBM25, COL9A3, LRP1B, AIMP1, SLC36A4, RPS27L, CFAP97, BLTP2, RPAP2, HAPSTR1, RIF1, NFKBIA, CDK13, RPS25, SEC61A1, VDAC2, CLIP4, ZHX3, WWP2, RBX1, SWT1, DCXR, ELF1, RPS15, C9orf78, RPL10, PDK4, CNP, ANKUB1, THUMPD2, DIRAS2, ALS2, AGMO, RHOBTB3, SUCLA2, ODR4, FXYD6, TCF7L2, IGBP1, NAALAD2, PTPRM, ATXN7, ERH, TARBP1, MICOS10, SLC1A3, CNOT4, SLCO1A2, ADGRB3, CDR2L, ARMC10, CBR1, ANAPC4, RBL1, ZBED11, EED, ZNF420, PRPF8, SYT11, DMD, PGM2L1, TGS1, STXBP5, INTS9, FAM8A1, MYRIP, SACS, GMFB, ZFPM2, ORC3, KATNBL1, PHF10, CNTRL, PSMB1, SESN1, PIGN, SERPINI1, NECAB1, RPS21, FOCAD, KCTD3, PLEKHA7, CHMP3, BEX3, UEVLD, ANKZF1, EVI5L, TCERG1, PEX14, SLC44A1, PHF11, CEP162, AGTPBP1, ATP5F1B, ZNF528, MAZ, ZFYVE28, CALCOCO1, STAM, FLVCR1, ZNF595, DBI, NDUFAB1, NACAD, PLPP4, PLEKHA5, EDF1, CFAP36, ZNF251, NCS1, AGO4, CALD1, CCDC59, RNLS, MMS22L, RPL30, PIAS1, PSMD3, MRPL20, FOXRED1, UNC79, PDHA1, SLC25A3, NDUFB5, CHURC1, VAPB, BAIAP2, RNF20, FAAH, LGALS1, CD9, TRIT1, PAG1, CSMD3, SPACDR, MTG1, NAA38, PSTK, SCOC, ATP5PO, RPS9, REX1BD, CCNI, SYN2, CDC42EP1, POC5, INSYN2A, SCG3, CWC27, RPL18A, BCL2L13, PRKCA, HELZ, HS2ST1, PPA1, PTPRK, DFFA, EEF1AKMT2, ATP1B3, ZDHHC11, PRPSAP2, SLC35F3, DENND4A, ZCCHC17, ANKRD36, USP34, RAB30, NDUFA11, TPGS2, DCAF16, UBE2D2, BCAT2, ATP5MJ, RASAL1, PPID, PDP1, IPCEF1, SP3, BRD10, SAP18, SP4, AURKAIP1, BKGD, MEF2A, SESN3, SBF2, MTX3, TBC1D32, TUBB3, CHP1, REPS1, SRP19, ZNF431, NSUN6, FAM221A, MCF2L2, EFNB2, PHAX, SNRNP200, ANKRD10, UNC50, ANO10, FAM135A, SLC25A17, DYNC2I1, SLC6A9, BEX5, LRP6, RPL10A, CCDC50, CRAMP1, PGAP4, EDRF1, MICOS13, LRRTM4, SEMA4D, NDUFB10, LDHB, PEA15, LRPAP1, WDR13, SNTG1, PLD3, TMEM168, ITM2A, MAPK3, SLC25A40, ATP6V1F, WASF1, LSS, CCNDBP1, PARK7, CAPRIN2, LDLR, DHX30, SLC25A6, CALM1, ITPKB, BIRC6, GPALPP1, SCG2, RPS3A, COX6A1, MAP4K3, SDHB, TBC1D12, AGL, TAGLN3, CMTM5, ZNF573, SNRPB2, ABCF1, TMEM59, MAP2K2, KIF5A, CCDC144A, MAT2B, ZNG1A, TLCD4, ARPC4, ATR, RPS27A, SEMA5A, CNTLN, WDPCP, EIF2B3, TXN, LRCH2, CELSR2, RPH3A, ZNF84, SETD3, PEBP1, SMAD9, OLFM1, ZZEF1, RELCH, LLGL2, GAB1, NECAP1, RGS7, GPT2, LCMT1, ASPNAT, EFNA1, MACIR, ELMO2, ARAP1, MNAT1, ZNF274, FAM117B, FANCB, LRRTM2, GNG3, KIAA1328, DRG1, LGI3, PRRC1, TMEM258, ZC3H7A, FBXW4, METTL6, ETFDH, CKB, ABHD2, CTNNBL1, ANP32A, KCTD8, RPN1, ABCD4, EWSR1, SCRN1, NSMAF, BEX1, DENR, ZSWIM8, SLC9A9, ZGRF1, MRPL41, GIPC1, LTO1, FIG4, KCNH8, HLTF, NUP42, NDUFB7, ATXN2, PITPNA, RIC8B, DIPK2A, ZMYND11, HLCS, TRAFD1, PRKX, AHR, DNAJB11, TMEM62, SUMF1, GAMT, CILK1, NUS1, PIM3, SFMBT2, ACP1, RUFY1, NNT, PHLPP2, SEMA4B, CALR, STMN1, BDH2, SPCS1, BMP2K, THAP5, JADE1, BAALC, EIF1AX, MRPS25, FLYWCH1, MOB2, ODF2L, RESF1, RAI1, SOX2, OPALIN, STRAP, SGPL1, RAD17, HADHB, DOCK7, NMRK1, SST, FCHO2, UCHL1, TRIM44, CCPG1, AHI1, DENND4B, DPY19L4, NDUFA13, ACYP1, SUPT20H, UBE2J2, SCYL2, RFX3, TTC14, DCC, ANP32B, STMN3, ST3GAL6, PPFIA2, PDCD5, THEM4, CALM3, PRKDC, RPL29, ARFGEF1, PRDX5, MAP3K4, SCRG1, GPR155, SPPL2A, UGGT1, CPNE2, FDX1, SEC11C, EIF4G2, SCMH1, MGAT3, MFSD8, COP1, HIGD1A, NOMO1, DKK3, ARL2BP, USP3, TMEM50A, PLIN3, RHBDL3, MYL6, TIPRL, SELENOT, RPL27, UBE2Z, RTN1, HSPA1B, ATP6V0B, CPB1, GNG7, FADS1, ZNF611, KRR1, NDUFB4, RAB33A, ADCY3, EMC10, DNAJC19, TMEM232, NAA35, PDIA6, BEX4, BRAF, SDF4, CNKSR2, SYN1, FBXO25, MRPS30, ROBO2, EIF4E, BAG6, NEFL, ATG5, YTHDC2, RNF214, AKAP8L, PRKCB, PFDN5, ABCB10, ELOVL7, ACOT7, PSMC5, NPM1, ATP5F1D, IFT25, MACO1, PHF6, CERS5, PPP1R15B, FKBP4, ZCCHC7, DCBLD2, MTMR3, PUS7L, MAP2K6, GTF2A2, NUCLEOLIN, HSPA8, TNPO1, UBL3, COX7A2L, UBL5, HIPK3, SLC38A1, ZSWIM5, INTS2, DPY19L1, AUP1, CDC14B, RPLP1, ZNF43, SEC61G, ENTPD6, SBNO1, OSTM1, TMSB10, DNAJB1, BRI3BP, AP1S1, NALF1, NDUFB1, FLNB, PAK1, YME1L1, PSMA6, CDC27, RCOR3, SOD1, EFR3B, PPP3CC, FGD4, AP2S1, SFRP1, ICOSLG, ARPC5, IDE, SPP1, RPL24, COPE, EID1, CDC50A, PRDX3, CYFIP2, SLC13A3, COPS9, PCBP3, INVS, P4HA1, RAB28, MAL, NRCAM, FTCDNL1, GABPB1, TMEM38B, CDH2, CCDC146, AGPAT4, SMURF2, TUBB2A, NEFM, CNTN1, CHCHD10, PSMA1, DCTN3, ENO4, ARL6IP6, AP2M1, MAP1LC3A, C1QBP, RPS15A, TRIP4, DIPK2B, RASAL2, MEGF8, ZRANB3, PTPN13, GFOD1, RAB21, PPT1, PDPR, SYNC, HSPA9, COX7C, ZMPSTE24, MEF2C, EIF2S2, NBN, MVP, ELK4, EPM2A, IFI16, PGK1, RCAN3, PLOD3, ZNF462, APCDD1, RPS18, STPG2, RCAN2, ACTG1, USP46, NAV3, PDCD6, FGF14, ITPR2, ZNF133, SENP6, MIPOL1, NAGLU, SCG5, SLIRP, NDUFS4, TCEAL2, SAFB2, SRP9, ZNRF2, RPAIN, PCMT1, ITPRID2, SMARCD2, VPS29, RASSF4, SOX5, GRIA4, TCP1, NSUN3, JUND, SUGT1, ATP11B, LTAP1, COPG2, QTMAN, FAM169A, C1orf198, PRIM2, HERC1, SUDS3, NOTCH1, CPB2, FUS, ZNF417, LDHA, MOSMO, COX7B, GALNT2, LYRM2, DUT, PPWD1, PIN4, KCNAB1, CNST, RPL37, ABHD5, CYB5R3, CSNK1E, PEG10, SULT4A1, COX8A, M6PR, CCT5, CDH18, SLIT2, TMEM117, TAFA4, CAP2, SPRED1, SGTB, ABLIM2, HOMER1, COG2, SLC38A6, CSTB, FAM171B, UBE3C, RPS6KC1, RNF213, CBX5, EEF1B2, NGLY1, ATP5MC3, SMC5, DHRSX, SPARCL1, ARFGAP3, NAP1L5, VAC14, TMEM273, TRPS1, CYCS, GRINA, SH3YL1, INTS1, SSU72, NEDD8, MGLL, DARS1, POU3F2, KEAP1, NIPBL, DNAJC8, TOB2, SNX13, ERBB4, SPRYD3, PELP1, ACVR1C, TPD52L2, DLC1, PIK3C2B, SNX24, USP15, MVK, NUP54, UQCR10, DPY19L3, MPC2, NAA16, AHSA1, MRPS22, NADK2, DHCR24, FAM131A, MCTS1, PLP1, MAP1B, CTNNA2, TPM4, METTL4, TMEM151A, CAMK2A, USP24, PTGDS, PPP2R2C, LYNX1, HEATR1, CAMLG, PFN2, ENC1, NAA20, IQCB1, DDHD1, ALG14, CHADL, SLC30A7, MAML3, IL1RAPL1, LGR5, PPP2CB, CAPZA2, GCLC, RPS6KB1, COX5A, EIF1B, USP42, YJEFN3, CRYAB, LMNA, LRRC49, UBE2V2, TMSB4X, GCDH, NKD1, KIF19, CPEB1, PDE5A, P4HB, COX5B, CRB1, ZNF565, TMEM160, HS6ST3, TRAF6, DIS3, DNAH17, PSMG4, JOSD1, NCAM2, GAS7, TRAPPC6B, SPSB1, ATG16L1, COPB1, NOPCHAP1, CALY, MZT2B, DAD1, ORC5, SMAD5, UQCRFS1, CCK, PPA2, CAPN2, KCNK10, CISD1, DMTF1, TANC2, LAMTOR5, PRPF19, SNU13, RPL41, RAP1GAP, KCNIP3, RPL36AL, AQR, TAFA2, MTF2, NLGN4Y, ATP5MK, ATP5PB, ATP5PD, PSMB7, SUPT6H, AFG3L2, CDKN1B, MYEF2, ZNF791, PAN3, KIAA1549L, DHX29, MT-ATP8, NAE1, ATP5MF, PANK3, SLC25A16, ATP6V1G1, SLC71A2, DNAJA1, SELENOM, EVI2B, SORCS2, SHLD1, NDUFA1, TNK2, SMU1, TTC28, EIF3E, VTI1B, DDRGK1, ATP5F1C, CHD6, NUDT9, SLC1A2, DEAF1, ZNF407, TWF1, LPCAT2, PCNX2, IFT20, YTHDF2, VPS35, ASPA, ATG10, TRAPPC11, PHPT1, SLC20A1, THAP2, GAS2, SH3TC2, ATF7IP, CCDC12, CEP70, C1orf52, PTPRF, PURG, TMC6, RPS29, GPRASP1, WDR27, SDHAF2, MFSD1, MDGA2, TIAM1, PIGT, SYNE1, RALGAPA1, DENND2A, NIN, ITGAV, NUFIP2, YTHDF1, WDR17, NFAT5, FAM204A, NDUFB8, NICOL1, FMN2, RPL15, IFT80, SLC25A5, SMIM7, PDXK, RNGTT, CNBP, C2orf69, ZNF347, CEP192, MKRN1, PRPF40A, GPC5, TSLIG3A, TCF25, PLPP3, CDH8, ATP5ME, TMEM161B, CCDC122, TXNL1, VPS13A, METTL25, SELENOW, ELP3, CDKAL1, OSBPL2, PLCL1, CIPC, UQCR11, RPS14, DERL1, DNAJA4, PTS, RPS28, USP8, GRIN2A, CATSPER2, CDK5R1, GJB1, COX4I1, SCAF4, ETFRF1, SUMO2, ZFTRAF1, PXK, ADAM22, ELOB, ERC2, RPL7L1, TRIM56, COQ8A, IRF2BP2, CEP95, GLCE, CABIN1, RPL23, HMGXB3, CCDC85B, PDXDC1, PTMA, COX7A2, TXNDC16, TMED5, DNM1L, NUP88, RAB14, RNF157, DLG5, EEF1A2, COPS5, EIF3A, NRIP1, ALG9, TALDO1, RPL23A, ATP10D, DNAJB4, TMT1A, COXFA4, POT1, ARHGDIG, PCDH7, NRXN2, CWC15, ANK3, PPP4R1, RNF6, TOX4, ARPC3, RPL17, SKP1, SYNGR1, CRTC1, R3HDM1, SARAF, IQCK, RETREG3, PSMA2, MYSM1, CCDC102B, FRS2, SECISBP2, NEURL1B, MYL12B, MICU2, MSH2, HNRNPA1, CADPS, TUBA1A, JTB, GADD45GIP1, GPX4, PICK1, MAPT, SEMA4C, ATP5PF, NRXN1, GSTP1, ENO1, KCNIP4, JMJD1C, FCHO1, GLCCI1, GSTO1, ICA1L, BCKDHB, GUK1, RPL9, UBB, TSPYL2, FBH1, GTF2A1, ADAMTSL3, CDKL1, GLMN, UBN1, FKBP1A, CRIM1, GRM5, NDUFS3, MED23, TENT2, GGT7, CCSER1, MDM2, KCND2, HSP90AB1, SHROOM1, HSD17B12, KIAA0825, ZMYM4, BASP1, CDK5RAP1, FOXP1, RNASEK, RELN, RPL34, SLC15A4, RIMS2, ATP2B2, SMARCA1, IFT88, HEXD, CCT4, KLHL2, CHCHD3, CNN3, GRM7, SELENOP, POLR2B, SCN3B, LYST, PRKAR2B, TAF2, MCM3AP, RYK, RABGAP1L, KCNH1, CUTA, MRPL22, SPCS2, DPP6, CABP1, ASCC3, LDB2, UQCRB, DYNLRB1, DMAC2L, CLTA, PHGDH, TCFL5, SH3GL3, ARHGEF3, CRYBG3, CHFR, CEP295, FZD3, ANO4, ADO, NR3C2, NDUFV1, PSMB6, FAM199X, MRFAP1, SUFU, CHORDC1, CAP1, OGA, AFF3, BEX2, PHTF2, PREX2, DUSP10, PLCG2, DGKI, IQCJ-SCHIP1, TMEM94, GON4L, KALRN, RPL26, RPL12, LARP4B, ADAM23, COG3, GPIHBP1, TXNIP, KLF3, PEX3, MTMR7, GTF2H2, RSRC1, CAAP1, TUBGCP3, NPTXR, TRIO, WIPF2, DNAJC10, CHIC2, PSPH, WRN, PSMA5, TPPP, ABCB7, HHATL, CCNT2, DENND6A, MAPK14, MT-ATP6, H4C3, ATP6V1D, SMARCAD1, PSD3, PIGG, BCL2L14, USP37, PSMD1, PYGB, KHDRBS3, CWF19L2, RAB3GAP1, ARB2A, RNF8, YARS1, PDCL, AMFR, FAM13A, WWOX, TXNL4A, TCEAL7, BBLN, ASTN1, CHD8, CCDC82, RAB11B, FARSB, RPL32, PSMD2, KLC1, CWF19L1, RPS24, BCL2, MAGEH1, LDLRAD3, CIAO2B, ARPC2, NPHP3, HSBP1, AK5, RARS1, CDH1, CHCHD6, MTCH1, DACT3, GTF3C2, FAM20C, ISCU, PAPOLG, FKBP5, HCN2, SF3B1, CARNS1, MORF4L2, BRMS1L, RBM8A, CDC123, NUDCD3, LPIN2, CLU, MIA3, SPATA22, NVL, GNPTG, STUB1, DLGAP1, CALCOCO2, ZNF652, UBA52, DNAJC15, TMEM50B, XRCC4, SEPTIN7, MRPL18, RPS6KA2, TGOLN2, SLC6A8, SMIM13, CEP128, NPEPPS, SCAF8, SCAPER, LRRC7, IP6K2, MRNIP, IGIP, DNAJB6, RPL38, HACE1, HSPA4, BNIP3, AKAP7, LLGL1, AACS, SPIDR, AZIN2, ATP9B, PIN1, VSIG10, PWP1, BRI3, SEMA3B, MRPS27, CRK, ZNF148, MCCC2, VPS45, RNH1, ARL15, NFXL1, KCNK1, YES1, TMX2, SEZ6L2, PTGES3, SNCG, CYB5R4, BRD3, RPL35A, RPL22, SPATS2, SLC39A9, PCNX1, STXBP6, KIF27, ZDHHC14, PI16, MTPN, ATIC, SHANK2, PDE4D, HSPE1, NRDC, NARF, ARRB1, GOLGA5, NME2, FAM50A, GDE1, SLC25A32, MTCL3, ARLN, CCDC90B, RARS2, LY6H, GOLGB1, EIF3H, CACYBP, AP4E1, MT2A, AOAH, PRIMPOL, PTOV1, MIA2, TPT1, NDUFS5, TRHDE, RPS7, MYH10, SRSF9, GNA12, TTC7B, MAP1LC3B, SMC1A, GABARAPL2, TMA7, VXN, SMARCAL1, ROGDI, MRPL33, RAPGEF4, CXXC5, MOAP1, ABI1, SLC4A10, LIMCH1, STIP1, TRIM2, TOLLIP, TET1, FDPS, CCT7, CEP290, VIRMA, NT5C2, PDS5B, ITGB1BP1, H1-10, AKTIP, NUMA1, RPS19, EIF3K, CSNK2B, ATAD2B, AQP4, PLD5, SUMO1, PIBF1, SLC38A10, PSMB5, BMPR2, GINM1, HGSNAT, CRYL1, JAK2, NDUFB9, SETD2, ZCWPW1, CRYM, APOOL, RGS4, CCT8, RANBP6, EPB41L2, CST3, MID1IP1, ASAH1, BCL7A, DENND11, ATP5MG, HTRA1, GIPC2, ACOT13, PELI1, BLOC1S6, EML1, HERC2, WDR83OS, CDV3, SRPRB, KANK1, RTRAF, SEPTIN3, NEK1, GRIK4, NOL7, FAXDC2, TMEM98, RSL24D1, FBXL17, COX6B1, BEST1, COL16A1, NEK4, NDUFA9, DTD1, RWDD1, EPHB2, SNRPN, PLAA, PFN1, KIF5C, CHD9, SPATS2L, CACNB4, GGNBP2, HMGCS1, DDX39B, CCZ1, UBE2F, NKAIN1, AKT3, PRKAB2, ZNF189, PIGK, WDR47, CALM2, LAMTOR4, NAA50, WDR37, ADCY9, BCLAF1, TUBA1B, SH3PXD2B, TANGO2, SH3D19, ERCC8, NKAIN2, IMMP1L, SMAD2, SEC23A, CEND1, CNDP1, POLR2J3, PTBP3, MED28, ELOC, NDUFS6, HIKESHI, MEF2D, EIF2S1, NRN1, MRTFB, VTA1, CATSPERG, CLCA4, CCT3, RASSF8, ARFGEF2, SERP2, VCP, AP5M1, PLEKHB2, SLC6A6, TENM2, EIF4G3, RTKN, KDSR, RPL7, STX16, PSRC1, PAPOLA, RALYL, STX5, NUP205, DUSP3, TYW3, HACD3, IPO13, ERCC3, STEAP1B, LGR4, HSF2, TET2, SELENOK, ELP1, UBR1, ACTR6, GALNT13, PAM16, MTHFD2L, MRPS21, POMP, GPHN, RAB11FIP2, RPL7A, BICD2, WDR11, MAG, LYRM7, PITPNB, UGGT2, FCHSD2, ENO2, ERCC6, GOT1, ANKRD26, C2CD5, HSPB1, LEPROT, LRRC37B, ATP5MC1, PPP1R7, LAMA2, UBE3D, GNE, BZW1, SCLT1, CIZ1, HMGCR, SLC9D1, NHLRC2, TOMM7, SCN1B, GOLGA2, VDAC1, GFAP, NR2C1, SERF2, MYT1L, SLC9A6, CAMK2B, ROCK1, CLN6, PMS1, SEC62, ACTR1B, FBXO38, RHEB, CA5B, APTX, IFNAR2, SH3BGRL2, MTMR1, SMARCC2, PNMA2, CCDC14, TMEM14A, TCAF1, ACTB, ATP5F1A, ARRDC3, ZNF704, TTLL5, EPB41L4A, EIF4A2, HOPX, UTY, SEC23IP, ZFP30, ASB8, C1orf122, HPF1, SPARC, RBM41, KMT5B, AHCYL2, NDRG3, SNCA, G3BP2, HS3ST5, ADAMTS1, COG6, C1QTNF4, EFHD1, OFD1, HINT1, MAP3K3, CHCHD2, RPL3, SPATA13, APBA2, RPL19, SMYD3, SSB, GABARAPL1, MAGEC3, IL6ST, KIF6, RAI14, RASA2, VPS13B, RPS27, MINDY3, N4BP1, ZNF100, ZNF135, EIF4ENIF1, ABCA5, TMEM170B, WDR70, MAP3K10, ATP2B1, NDUFC1, SRSF6, ABHD18, RPS20, RALGAPA2, DPP9, TPM1, BBS9, DPH6, MCMBP, IFNGR1, RAPGEF2, BRK1, ISCA1, RPL18, PIGC, MCCC1, RBSN, XRCC6, ATF4, DCLK1, RPS12, KDM3A, HSPH1, REV1, CSMD1, ABTB2, RPS17, RPL13, GNPTAB, ATP6V1G2, PTK2B, CNOT9, TIMMDC1, CEP120, PMF1, PLCL2, RPL39, MMUT, TMEM167A, RBCK1, CHMP5, GALNT7, TBC1D19, MVB12B, ST6GALNAC3, KAT6B, LTBP1, CSRNP3, AGPAT3, CNTNAP4, USP25, CHL1, DPP10, SUB1, UQCRH, LMO4, ADK, ARPP19, LRRC4C, RORA, BDP1, SCARB1, TTC21B, PDZD2, DNAJC5, COG7, TM7SF3, NECTIN3, MRPS6, GIPR, MAN2A1, PHLDA3, NEGR1, FEM1B, GNAZ, NGRN, NDUFB6, WRNIP1, RPL5, RPS6KA5, NFYB, TPR, TUBG2, ACTR10, DENND4C, ARF3, RPL35, OMG, BTF3L4, RPL21, SLC7A14, HSPA1A, ENSA, IFT172, WDR19, MT-ND4L, BBS7, RABL6, SCGB2B2, FBXO27, MDH2, COX17, PRMT7, MON2, CNTNAP2, TPRN, PRDX2, NDUFC2, HMOX2, EXOC6, NCALD, VLDLR, CPLANE1, CLK4, C1D, GPATCH8, PAXBP1, TUBB4B, COPS4, RPS26, TRIR, SAT2, TPP1, PPM1L, FIS1, VAMP2, TBCK, CD82, MLLT11, BLTP3B, UHMK1, SMIM12, EMC3, SDCBP, CTCF, CLTB, SH3BGRL3, USP7, ACADVL, ANKRD36B, SHB, RAD18, ATP5IF1, NDUFA2, ABL2, ANKRD36C, C18orf32, GCFC2, NUAK1, THBS2, MT3, RPS4X, RPS13, MDN1, RPS3, EHBP1, DRAM2, ILDR2, MGST3, TCF20, TOMM20, FGF12, CYP4V2, RPL11, HDAC11, ARFIP1, XPR1, SNX3, FANCC, KRAS, NDUFA5, USP9Y, ASXL1, CADPS2, DIPK1C, ATP6V0A2, EIF1, SLC35B4, RPL14, NDUFB3, JUN, EPB41L5, PNMA1, MINDY2, PACRGL, SIN3A, EHMT2, UQCRQ, THOC2, PRPF38B, DUSP16, ADHFE1, SGCD, NACA, SYP, SNAP25, GMCL1, GAP43, UBE2V1, PIDD1, TNNI3K, DGKZ, RBFOX1, SVEP1, NISCH, RPS2, BAZ1B, CCDC138, ATP6V0E2, SCN1A, PLCXD1

Column: 401_2026_3110_MOESM2_ESM.xlsx-S27-AD-A152T_vs_sporadic_AD_Astrocyte
Genes (1383): DARS1, UBC, SRSF11, MAGI1, VPS13A, OGFOD1, LSAMP, ATP5F1C, IPO5, STON2, RAB34, GRAMD1C, CACHD1, L3MBTL4, NDE1, CTSH, ARHGAP8, OPHN1, GNA14, ARPC1A, GARNL3, RPS19, RPL38, SCAMP5, COPB1, RABGEF1, GAP43, PSIP1, ACSBG1, SLC22A17, YWHAH, MAGI2, MAN1A2, TMEM59L, RPL15, FER, RASSF8, STRAP, TBC1D5, TMEM132B, TSPAN7, ATP5MJ, ZBTB8A, RPS21, SLC18B1, CHRNE, RACK1, SCD, GOLIM4, ANKS1B, GABRB1, CCK, TTYH1, NAV2, DNAJA2, LRIG1, TOM1L1, TAP2, MAP4K5, IL3RA, FBXL17, HOOK3, TSC22D1, SAMD4A, REX1BD, VDAC3, NOVA1, CAMK2N1, MT-ND1, NT5C2, CDC37, TRPC1, FTH1, PPP2R2B, PSMC2, NFIC, SNCG, CLSTN1, CLTC, OXCT1, BCAP29, MPHOSPH8, ZFAND3, GNAQ, FAT1, SORT1, PGK1, SCD5, GLRX, EHMT1, SLC4A4, LMO3, MLF2, CNN3, ARHGAP35, HNRNPK, MGST3, CLIC4, NEFL, RDX, CSRP1, MIF, OCIAD1, GIGYF2, CALY, EEF1A2, FBXO34, CCNY, DCLK2, MAPK10, LDHA, PPP2R2C, CPEB4, BEX3, HNRNPA2B1, EPM2AIP1, CLIP2, RPS15, RTL8C, MBD5, PSME2, NAALADL2, LRMDA, NDRG4, HIVEP1, BCLAF1, BTBD3, CNTNAP2, FSIP2, FBXL7, TM9SF3, MRPL34, PPME1, DYNC1I2, CABLES1, TAGLN3, NKAIN3, UBB, ACTR3B, PSMC5, MED13, DPP7, ZNF532, ZNF236, RPL36, PTPN13, BEX2, PFKFB3, CEMIP, PRDX2, HECTD1, SOX6, TEAD1, GRIA2, EEF1A1, COX4I1, TPST1, DYNLRB1, MEGF9, TRIM47, HNRNPU, SLCO3A1, DCAF6, RNPS1, RASGRF2, BTBD7, USP9Y, NCOA7, NDUFB10, VTI1A, PNISR, SPECC1, IGF1R, RELL1, FGFR3, AUTS2, CACNB2, PLK5, RPL17, EIF5B, ENAH, ATP1A1, PABPC1, DST, PDZRN3, RHOBTB3, FAM184A, ATP13A4, FCHSD2, MACROD2, MAP4K4, CSRNP3, RPL4, ZNF644, COX7C, CLDND1, STX16, MAP2, TPD52L1, PJA2, BRINP3, LUC7L3, RPSA, CAPRIN2, TRPM3, NDUFB11, PKM, FYTTD1, PLD3, RIPK2, UBA6, CSRNP1, SKP1, PTGES3, ZBTB35, RPS11, SGMS1, PSMB7, DENND1A, CHPT1, DYM, HSPB1, SCAMP1, FAF1, CSTPP1, NAA38, GPM6B, BRD10, PPM1K, RAB2A, FBXW7, RAB6A, GLUL, STAT3, SCN2A, ATP6V1A, IFI44L, TPCN1, SRSF7, TAOK3, WLS, COL16A1, MAP3K14, NPL, FTO, CSMD3, DIP2B, DICER1, CHST11, RPL27, APC2, ANAPC16, IP6K2, DMD, SH3PXD2B, ERBIN, RPL13A, ZBTB1, VAMP2, YWHAE, TMCC1, APLP1, SLC8A1, RPL6, ADGRV1, RALGDS, TCF7L2, NUFIP2, DYNC1H1, ERC1, OLFM1, CCDC92, ELF2, CUL1, DNM1L, SYCP2L, MXI1, PPFIA1, GNA13, MAX, COG5, PCMT1, SCAF8, CCDC6, JAK1, ASAP2, BMP2K, BCL6, SOX5, GAS7, BCL2L14, USP25, NCKAP5, PWWP3A, PSMC6, PER3, TTC28, MORF4L2, RNF43, MAMLD1, ARL14EP, AQP4, RPS9, CHKA, ALDH1L1, PTCHD1, WASF1, SPON1, KIAA0930, FTL, KCNMB2, CAMK2D, SNRNP70, MTCH1, DOCK1, BCAN, RPRD2, JARID2, ZNF483, EIF4B, GPR155, GLS, SSBP4, CRPPA, PIN1, MERTK, CHGA, PPP1R12B, RORA, GABRA2, ZDHHC17, TUBA1B, AP2A2, ZNRF3, HIF3A, DRAP1, RPL34, USP33, NRF1, ARID1B, EXOC4, TRAPPC5, MYO10, NIPBL, RPL37A, CC2D2A, CYFIP2, GPR37L1, PDS5B, PADI2, PLP1, SLC25A46, ANKH, TMEM108, PPP3CC, PGP, PDE8A, PSMA4, WDPCP, ZSWIM5, HSP90AA1, SLC35D4, CHL1, ACSL4, PPP3CA, AFDN, KDM4C, LRFN5, YWHAG, JTB, SCARB2, CA11, MT-CO1, SRPK1, MAPK1, ADARB2, NLK, LRRC37A2, NAP1L3, AARS1, SF3B1, ARL6IP1, USP14, GPRC5B, TMX4, FUT9, FAIM2, MTUS1, MAST4, LRRC4C, HDDC2, PSMD14, FYN, SREBF1, RPS25, AMY2B, RGS20, TTLL7, TMEM245, CNIH1, NDUFB8, IL17RB, RPL11, STMN1, CTDSPL, GAPDH, ARHGEF12, MAP3K5, ATP9A, SNAP25, SPMIP6, TANC1, SENP7, TTC17, IDS, ANKDD1A, TAB2, MSI2, ASAP1, TPT1, ATP6V0B, RAD50, RNF11, NDUFAB1, KANK1, RPS27A, HNRNPD, KIF13A, AHCYL1, KCNB1, NBEA, CYP4V2, GRIK2, IFI44, ST18, CLTA, MZT2A, TERF2IP, RPL23, RPL36A, ZNF718, FRMD4B, NAPB, MLLT11, TAFA2, TUBA4A, BOD1L1, GSTO1, PDE4DIP, KIDINS220, WDFY3, DKK3, SLC25A3, CISD1, PTK2B, RUFY3, RPS26, NTRK2, TRIM28, PINK1, UQCC1, RPS3, ASTN1, ACSL3, FKBP4, ZYG11B, ZNF551, FYRD1, CD63, SHROOM3, GNAS, MT-ATP8, SPCS2, PRKDC, BCAS3, ADD3, FAM168A, TOMM7, KATNBL1, HACD3, BTBD9, HSP90B1, SNRPB2, PRKG1, FAS, TRIL, TMEM59, PREX1, ATAD2B, HINT1, PURG, SGCD, PCBP2, TOP1, PRKN, PITHD1, SYT11, RPL24, RPS14, PDE7B, ASPH, RPL39, ABCC9, SOD1, C12orf56, PFDN5, RPL35A, IGSF10, POLR2I, CASD1, MT-ND4L, COX5A, GLI3, PPFIA2, DRG1, CLYBL, SLC7A11, FGF2, TMTC2, NDUFB6, MLLT6, DDAH1, MYCBP2, DOCK7, AEBP1, LTN1, RPL23A, PDLIM5, PTOV1, PSAT1, ST3GAL5, CAND1, SCN1A, COX5B, ENTREP1, AHCYL2, SFMBT2, PIK3R1, CALM3, MT1M, ZC3H12C, NOTCH2, HEPN1, SUPT3H, CCT8, ARF3, FAU, YPEL5, EYA2, SEC62, EIF5, AK5, MLLT3, B4GAT1, LGI4, FAM171A1, DMXL2, RPLP1, GOLGA4, TUBB4B, OPTN, MTDH, SFXN5, FGF14, SLC4A10, GPC5, SET, IFT43, HMGN3, KIF5C, HEPACAM, SPTAN1, IQCJ-SCHIP1, ATP2A2, PRKD1, UTP23, ATP6V1H, ARID1A, PHACTR3, PPP2R5A, SLC25A29, DDRGK1, NFIB, UBAP1L, TOMM20, SMYD3, NDUFS8, APOD, SUCLA2, RPL26, FAM227B, WDR82, ACTR2, COLEC12, ELP4, LFNG, SERINC1, FGD4, EHBP1, TMSB10, AMMECR1, OTUB1, S100A6, KIAA0586, CRYAB, HMGB1, SLC1A2, RIMS2, FAM3C, QSER1, LRP4, CDC42, ITM2B, COX6C, SELENON, AKAP19, SLC9A9, HSP90AB1, NCOA2, METTL26, ZBTB20, RPS28, AKAP11, TIMP3, NICOL1, TNRC6A, PREX2, MICOS10, SLC22A15, MAOB, TNPO2, STMN2, KIF16B, RPS7, COXFA4, DZIP3, ATP1A3, ARL6IP5, GSTCD, PTPRZ1, GLUD1, SYN2, USP11, TUBB2B, CHD6, TUBB, LRRTM1, MAP1B, YAP1, PSAP, KAT2A, RASGRP1, SLC25A48, ITPR1, TSPYL1, URI1, ATL1, NTRK3, RPL32, RPL8, DNER, KIRREL3, ARHGEF26, DDX24, HSPH1, XRCC5, BCKDHB, CPQ, PREPL, SDCCAG8, MARK3, ERBB4, EGFR, ATP5MK, RYK, PNKD, NR3C2, TNIK, PRPF6, DAB1, FOXN3, MEGF10, IPO7, ATP6AP1, FUT8, HAUS7, MAP2K5, NDRG2, PDCD5, TMSB4X, NEFM, NFIA, NDUFS5, R3HDM2, ITM2C, GDAP1, TMOD2, FGFR1OP2, LCORL, FSTL5, DLG2, UCHL1, TCEAL3, IMMP2L, PPIA, DPF3, RFX3, EIF4A2, MAPRE2, ZMIZ1, TTC1, IGSF8, RPL31, KLC1, UTY, ROCK2, REPS1, PLEC, STARD13, NSMCE2, PGRMC1, SNCA, SEMA6D, MDH1, STK3, SERBP1, KCNJ10, CAMSAP2, CAB39, DTNA, MED13L, ENO2, GNL3, PDZRN4, RANBP3L, MYO6, PRKCA, SLC25A4, RPS4X, CSMD1, PRRC2C, MGAT5, PARD3B, NPM1, GTF2I, UBL5, ERC2, PRKACB, ATG7, TMA7, PARP9, FEZ1, ATP6V0C, G3BP2, MAP1LC3A, AASDHPPT, NME2, NELL2, ARGLU1, KMT2C, PCSK1N, RPL19, RBFOX1, PNPLA8, APP, TGFBR3, SASH1, SLC20A2, NACA, ANAPC5, MAPK8IP3, CALM2, RNGTT, HCFC1R1, CAPZB, MEF2C, SH3RF1, MAP1A, HMGCR, MAGED2, C18orf32, RIN2, PDE5A, FMNL2, OGA, TENM2, CAPN2, CPEB3, PHLPP1, CBR1, PTAR1, ACSS3, EID1, PRKAR1B, PPP2CA, PSMD1, RPL13, IFITM3, CRLF3, TRPS1, ATP5MG, PABPN1, CACNA1A, TOR1AIP1, R3HDM1, RBM6, DHX30, FARP1, NECAB1, RFX4, RPL35, ATP1B2, DDR1, GSK3B, PURA, KCNMA1, ERI3, FNBP1, KIF21A, DYRK1A, TAFA1, RPL3, CST3, TDRD3, PAK1, TSPYL2, ANOS1, SLC4A1AP, PPP3R1, CDH10, CNOT4, APC, RPL10A, SLC4A7, ZC2HC1C, SPRED1, PHF21A, HNRNPA3, ZNF609, SMARCC1, STAG1, NDUFB7, COX8A, QKI, RFTN1, NDUFB2, SLC39A10, NPTN, ADGRA3, TRIM69, LRRC7, SOX2, NHSL1, OPA1, TRIM8, DNM1, RALGAPA2, ATP2B1, ATP5F1D, HS2ST1, ATP5F1B, ATP1B1, NRGN, SLC3A2, FAM107A, HAVCR2, PPP6R3, LPCAT4, RAPGEF2, STXBP1, RPL37, ESRRG, ADAM10, GPHN, CBFA2T2, NFE2L2, TSC22D4, COX6A1, ZFHX4, ACACB, TNKS, NEBL, NENF, GLIS3, AKAP9, SGK3, MAK, GUK1, MAML2, ATRX, MRTFB, GTF2H2, PFKFB2, PSMD4, CHN1, C11orf58, TOX, SLC39A11, PPA1, PRICKLE2, ASTN2, C1orf21, GPALPP1, DDX1, RAD51B, ACSL6, ASB3, APOE, STXBP6, FBXO21, SLC13A4, PCCA, MAPRE3, TOGARAM2, SEZ6L2, UNC80, PITPNC1, RPS8, RPS6KA2, COX6B1, TRIM9, CCT7, PI4KA, SARAF, CSDE1, YME1L1, NDUFB3, SERPINI1, ADI1, PDE4B, EFCAB11, TJP1, NLGN4Y, FADS2, MORF4L1, OLA1, ZHX3, TRAK1, ZHX2, RBMX, GRID1, CRB1, GFAP, COPRS, TRIM33, MRPL20, KAT2B, RCAN2, SLF2, ENC1, COPB2, SLC12A2, UQCRQ, EZR, BMPR1A, PSD2, RPL9, BTBD8, SLTM, AP3B1, ZNF536, MAT2A, PHKA1, GDI1, FAM107B, SYT9, CANX, CADPS, MGA, USP9X, SUCO, PCLO, DNHD1, GRIA4, RPS24, PARD3, LIFR, RNPC3, MT2A, ADGRG1, NSF, ZFAND5, ATP5MC1, MICU3, GGCX, MAST3, MTSS2, COPA, CEP85L, SLC15A2, REV3L, PDGFRB, SNRPN, TMPRSS5, CEP290, KCNIP1, PRR13, TNRC6C, MLC1, P2RY14, AMZ1, SCG5, BASP1, PPP1R7, FADS1, TTN, UFM1, SETD5, PIK3C2A, MTHFD2L, KCTD16, MGST1, OST4, NTM, TTC3, PLPP3, KCNN3, SLC25A36, P2RY12, RPL7A, DIO2, TENT2, NEO1, PON2, ITSN1, HLF, KLHL32, SLC60A2, SYT1, ATP6V1B2, POU2F1, HS3ST5, SYNC, XRCC6, SHOC1, WWOX, CCAR1, ZNF565, WDR70, ARID2, VCP, CTNND2, DIP2C, CYB5B, FUS, CKAP5, ADAM23, PRDM16, BSCL2, SLC25A18, CALM1, RPL27A, TAX1BP1, DAP3, DNAJC6, VSNL1, EPHB1, EIF2B1, BNIP3, PRNP, ZNF407, NONO, NCKAP1, ITGA2, SBF2, CYC1, HGF, MT1F, TNRC6B, HMBOX1, MYO5A, RYR2, ARL8B, MTERF1, FHIT, BBS9, SLIRP, CLDND2, CD81, LMTK3, CDKAL1, RBFOX2, AFF1, SESN1, GABRA1, CBX5, METTL15, PTN, ARPP21, MLLT10, FKBP8, ATP5F1E, POLE2, LONRF2, FGF12, AMD1, UBA52, CDH2, PIK3CB, MACF1, ATP5MF, RIC1, MGLL, DCTN1, CDH20, KIF3A, MED12L, TMEM65, POGZ, NAP1L1, SIK3, GRIN2A, UBE2V1, EIF1, SLC6A11, UQCRH, ATP1A2, NKTR, NUMB, OSMR, KIF1A, ARHGAP5, NDUFA13, DOCK4, HABP4, SNX14, BAALC, PPP1CB, BCL2, ROBO3, NHERF1, BMERB1, ITPR2, ANKRD17, YWHAB, SYCP2, THY1, MT1G, ZSWIM6, TMEM164, CBR4, TNS3, WDFY2, ATF7, ARMC1, RPLP2, NNT, SLC7A2, HERC1, MT-ND6, OSBPL8, OGFRL1, SNORC, LHFPL6, RNASEK, NUCKS1, GSTM3, LGR4, MT1X, KLKB1, COG6, KCNIP4, COX7A2, NDUFA5, STK33, FNIP1, CNKSR2, ACYP2, FGFR2, RBMS3, EFCAB13, SSBP2, TMBIM1, BAZ2B, NEGR1, RERE, F3, BMPR1B, TSC22D2, RBX1, GGNBP2, NEK7, ATP5ME, HNRNPDL, RTN3, BEX1, AGT, DSTN, BMPR2, IGSF11, HK1, LCMT1, SLCO1C1, ATP5IF1, AGAP1, DLC1, BBS2, KIAA1958, MAGED1, STUM, PPP3CB, CCNI, DNAAF9, METRN, CHD9, EXOC6B, IQCK, GPI, ARIH1, PEG3, TECR, SLC1A3, ANKRD46, CARMIL1, SRGAP3, OSBPL1A, TRIM37, CTNNA2, WASF3, EDF1, RTN4, SNAP91, PPP1R9A, PACS1, APBB1, CLIP4, MROH7, UQCRC2, RTN1, ABLIM1, SPARCL1, PFKP, NCOA1, SCARA3, SOD2, TMEM14B, PTMA, TCF12, FXYD6, CADM1, LYPLAL1, NDUFS2, CSGALNACT1, PLCG2, FLOT1, CFL1, CACNA2D1, ATP1B3, COP1, SPIRE1, MT1E, TCAF1, AGO3, RPS23, PAFAH1B1, BICD1, DENND4A, POU6F2, INPP5F, FAM167A, HIGD1A, AMER2, RFTN2, POLR2B, SRGAP1, PRKCB, RPL14, NPAS3, FAM181B, SSBP3, DYNLL1, ARL17A, RPS18, NUCLEOLIN, NUDC, ATP2B2, MRAS, ATP5PD, PRDX5, MFHAS1, PSMA7, ARB2A, LPP, NDUFC2, AAK1, RPS3A, ELOB, HAGH, KNDC1, UQCRB, YTHDF3, YWHAZ, ASPHD1, KIFAP3, GRAMD2B, TCEAL4, ZFYVE28, ZNF428, WBP2, MRPS21, GJA1, RPL5, NCAN, TMEM132C, PHF14, PCSK5, ACTB, GAREM1, RPL12, CACNB4, PHC3, RPA3, ADGRL3, FMN2, TBCB, MZT2B, AP2M1, CCNH, MEIS2, MKLN1, ZNF462, GOT1, MT-ND2, STARD7, RPS27, CUL4A, ELOVL5, SCAPER, PRKCQ, CRYL1, OXR1, OTUD7A, CHI3L1, ZNF736, NRP1, ATP5F1A, NDFIP1, CACYBP, GPT2, KANSL1, PEBP1, SATB1, EXOC5, KALRN, ITPKB, PCDH9, EFR3A, ANKUB1, PSMD11, LRP1B, RPL21, HMGN1, SEMA6A, TUBB4A, RAB3A, ZC3H15, PLPP1, VWA8, ATP6V1E1, MEIKIN, ETNK1, FOXO1, LARP6, PTPRD, GSTM5, HNRNPC, NDUFA3, LMO4, LCOR, ARHGAP24, HIBCH, ARAP2, NDUFS1, ARL17B, RGL1, AKAP10, LRP1, TKT, RPS6, ALCAM, SNRPA1, CD47, SRPK2

Column: 401_2026_3110_MOESM2_ESM.xlsx-S27-PSP-A152T_vs_sporadic_PSP_Olg0
Genes (302): HDAC9, CKB, TMSB10, LDLR, YWHAB, KCNIP3, HMGN1, CALN1, USP31, RPLP1, CHGA, PDK4, NPHP3, ATP5ME, RTN1, RAN, CPE, CHN1, NPTXR, SCG3, MSL2, OTUD7A, CADPS2, HSD11B1, RELA, CDH1, DSTN, RTN3, FMN1, FXYD6, PRXL2A, RPS25, SNRPN, GAPDH, SERHL2, ATP1A3, RGCC, CCNI, SERPINI1, NAV2, SV2B, CSRP1, MID1IP1, GK5, ARPP19, LDLRAD3, GRK3, RASSF2, ATP2B1, OLFM1, CALY, ATP5MC3, CCDC85B, UQCRB, TMSB4X, HAGH, PHC2, NAV3, SLC4A5, CLTC, CCK, MAP1A, OAF, PFKP, APLP2, ABCA6, MT-CO3, FSCN1, GPM6A, PLPPR1, NLGN1, DKK3, CALM2, FASN, MARCKS, SUN2, HSD17B7, RPS15, SOD1, CDKN2A, SH3GL2, RPL13, STMN2, GRIN2A, FAT1, ABTB2, TMEM232, NKX6-2, ENC1, GFAP, YWHAH, CIRBP, HSPA2, MIF, ATP5MJ, CDH23, TUBB, H2AZ1, MRAS, ADGRB3, SYT1, EEF1A2, HSPE1, FGD4, TOX3, CADM2, ARHGAP5, CELSR2, NDUFS5, PCDH7, EID1, SPARCL1, EIF4G2, GRID2, DTNA, MT-ND4, SRP14, REEP5, NME2, NDUFA13, NELL2, TKT, UQCC2, SAMD4B, SARAF, TUBA1B, HYDIN, ADGRL3, NRGN, TUBA4A, SEC62, HSP90AA1, CNTLN, THY1, ENO2, ITGAV, CAPN3, PCSK1N, EGLN3, RABAC1, EIF5, SLC38A2, RPL3, MT3, ITPR2, ANKRD18A, ZFYVE16, APIP, TUBA1A, RPL35, CHL1, DGKB, PPIE, NEFM, CHD7, COXFA4, LIFR, SELENOP, IDI1, PARK7, PLD5, GRM3, GPC5, CERS6, RGS7, SVEP1, BCAS1, BASP1, MEF2C, NBPF1, NICOL1, RHOBTB1, ADAM12, CTNNA2, FAU, RGS4, STMN1, TMEM108, OXR1, VSNL1, ASPHD1, GNAS, NEFL, LRRTM4, PNMA2, COX5B, FAM13B, SLC35F3, CLEC2A, KALRN, HSP90AB1, CALM3, LY6H, MLLT11, ARL6IP4, ZDHHC11, PGP, COX7C, GRIA2, CHDH, SRSF7, CCT5, MT-ATP6, SRPRB, COX6C, RPL5, DNM1, PFN2, BARD1, MAST4, RACK1, FBXO2, IGF1R, PEBP1, SLC4A10, RPS4X, CSMD1, CD226, FANCC, ADSS2, PKM, MSMO1, DNAJA1, CYP7B1, NPTX2, CHGB, AHSA1, NKAIN1, ZDHHC11B, HTRA1, MT-ND1, PRKAR1B, TAGLN3, DPYSL5, DYNLL1, CNKSR2, TUBB2A, COX4I1, ANKRD36, LRRTM2, NACAD, MAP1B, TSPAN7, FLOT1, RPL11, ATP6V0C, ASAP2, HINT1, RELN, ATP1B1, DBI, HEPH, C1GALT1, RAMP1, SERINC1, UBC, LMO3, HSPH1, TRHDE, ADAM19, FDFT1, FAM221A, AIDA, GAP43, C14orf132, SNAP25, ACTB, NFKBIA, PPIA, ATP5PF, RAB3IP, LMO4, MRFAP1, PUS7, ZBTB16, TMPRSS5, LDHA, UCHL1, NDUFA3, CENPP, PIM3, JADE2, SLC6A9, LDLRAD4, TMC6, VDAC1, PPA1, QDPR, MAML2, MT-CYB, ANLN, FDPS, SLC22A17, BEX1, SORL1, UQCR10, ATP5F1E, FTH1, DBNDD2, SMAD9, LRP1B, CALM1
